Paper: PMC7936153
Gene lists read by software from the paper's tables and supplementary files (Rummagene). Names were converted to human gene symbols, whatever the organism studied; row order is not kept.

Column: mmc2.xlsx-Sheet1-Gene_name
Caption: Suppementary Table 2
Genes (1703): AAK1, ABCA1, ABCA3, ABCA5, ABCB7, ABCD2, ABHD14B, ABHD2, ABI2, ABL1, ABL2, ABLIM1, ABR, ACACA, ACAP3, ACP3, ACTA1, ACTA2, ACTG2, ADAMTS1, ADAMTS10, ADAMTS14, ADAMTS15, ADAMTS17, ADAMTS2, ADAMTS5, ADAMTS7, ADAMTS8, ADAMTS9, ADAMTSL1, ADCYAP1R1, ADGRA2, ADGRD1, ADGRL3, ADGRL4, ADORA2A, ADRA1D, ADRB2, ADSS1, AFAP1, AFDN, AFF1, AFF4, AGAP1, AGO2, AGO3, AGXT, AGXT2, AK1, AKAP11, AKAP12, AKAP14, ALDH6A1, ALOX5AP, ALS2CL, AMER1, AMER2, AMMECR1, AMN, AMOT, AMOTL1, AMPD1, AMPD3, ANKFY1, ANKHD1, ANKIB1, ANKLE2, ANKRD1, ANKRD11, ANKRD17, ANKRD39, ANKRD50, ANKRD52, ANKRD66, ANKS1A, ANKS3, ANO6, ANOS1, ANTXR1, ANTXR2, ANTXRL, AOAH, AOX1, AP1G1, AP5S1, APAF1, APBA1, APCDD1, APOBEC2, APPL1, AQP9, AR, AREL1, ARF5, ARFGEF1, ARFGEF2, ARFGEF3, ARHGAP1, ARHGAP24, ARHGAP25, ARHGAP31, ARHGAP35, ARHGAP39, ARHGAP40, ARHGAP42, ARHGAP5, ARHGAP6, ARHGEF12, ARHGEF38, ARID3B, ARL9, ARMC9, ARNT2, ARVCF, ASAP1, ASAP2, ASB1, ASB9, ASH1L, ASIC2, ASPNAT, ASTN1, ASXL2, ATAD2B, ATCAY, ATF7IP, ATG13, ATG14, ATOX1, ATP11A, ATP11C, ATP13A3, ATP2A3, ATP2B4, ATP6V1G1, ATP7A, ATP8A1, ATP9A, ATRN, ATRX, ATXN1, ATXN1L, AUTS2, AVPR1A, B3GNT9, B4GALNT3, B4GALT5, BACH1, BACH2, BAHD1, BBOX1, BBX, BCAS1, BCAT1, BCL11B, BCL2L11, BCL7A, BCL9L, BCO2, BCOR, BCR, BEND4, BEND6, BICD1, BIN1, BIRC6, BLTP3A, BMF, BMP6, BMPR1A, BMPR2, BRAF, BRF1, BRICD5, BRSK1, BSN, BTBD7, BTRC, C1D, C1QL2, C1QTNF12, C1orf198, C22orf39, C2CD2, C3, C3orf18, C5orf24, C6orf132, CA5B, CABIN1, CABLES1, CACFD1, CACHD1, CACNA1C, CACNA2D1, CACNA2D2, CADM3, CALHM3, CAMK2G, CAND2, CAPN5, CAPN7, CASKIN2, CASP8AP2, CASQ2, CASZ1, CBFA2T3, CBL, CBLB, CBX2, CBX6, CBX7, CBY1, CCDC112, CCDC117, CCDC149, CCDC186, CCDC191, CCDC50, CCDC71, CCDC85C, CCDC88A, CCDC88C, CCDC89, CCKBR, CCNE2, CCNI2, CCNJ, CCNY, CCNYL1, CCR7, CCSAP, CD109, CDC26, CDC42BPA, CDC42BPB, CDH17, CDK14, CDK18, CDK19, CDKL5, CDS2, CDYL2, CECR2, CELF5, CEMIP, CENPK, CENPP, CEP164, CEP350, CEP85L, CERS1, CETN1, CETN3, CFAP126, CFAP144, CFAP161, CFI, CGGBP1, CHST1, CHST13, CHST7, CHSY1, CHSY3, CHURC1, CIAO1, CIMIP2A, CIPC, CLASP1, CLCN3, CLDN5, CLEC16A, CLIC6, CLIP2, CLMN, CLOCK, CLSTN2, CMTM6, CMTR1, CMTR2, CNMD, CNN1, CNNM2, CNOT6L, CNP, CNPY3, CNTNAP5, COL12A1, COL18A1, COL26A1, COL4A2, COL6A1, COLEC11, COLQ, COMMD1, CORIN, CORO6, COX14, COX16, COX17, COX7C, CPD, CPEB3, CPEB4, CPS1, CPT1A, CRACR2B, CRAMP1, CRAT, CRBN, CRCP, CREB1, CREB3L1, CREB3L2, CREB5, CREBRF, CRIM1, CRIP1, CRPPA, CRTC1, CSNK1E, CSRNP1, CSTB, CTNNA3, CTNND1, CUL4B, CXCL13, CYBRD1, CYGB, CYLD, CYP26A1, CYP2C18, CYP7B1, CYTH3, CYYR1, DAAM2, DAB2, DAB2IP, DACH2, DAGLA, DCAF10, DCBLD1, DCP1A, DCP2, DCX, DDAH1, DDX17, DDX6, DEGS2, DENND11, DENND1B, DENND3, DENND4A, DES, DGCR2, DGCR8, DGKD, DGKE, DGKH, DGKQ, DGUOK, DHRS13, DHX29, DHX35, DHX8, DIAPH2, DICER1, DIP2B, DIP2C, DISC1, DISP3, DKK3, DLAT, DLC1, DLK2, DLL4, DNAJB1, DNAJB4, DNAJC5, DNM1, DNM3, DOCK1, DOCK3, DOCK4, DOCK5, DOCK8, DOT1L, DPY19L3, DPY19L4, DPYD, DRAXIN, DRC8, DRD5, DSTYK, DTNA, DUSP16, DUSP19, DUSP8, DYNLL1, DYRK3, E2F7, ECPAS, EDA, EDA2R, EDAR, EDEM3, EDIL3, EEF2K, EEIG2, EFCAB10, EFNB1, EGFLAM, EGLN3, EHD4, EIF2AK3, EIF4EBP3, EIF4ENIF1, EIF4G3, ELAPOR2, ELK4, ELL2, ELMOD2, EMB, EML6, ENC1, ENDOU, ENHO, ENO2, ENOX1, ENTPD1, ENTREP1, ENY2, EP300, EP400, EPAS1, EPB41, EPB41L1, EPB41L3, EPB41L4A, EPHA3, EPHA4, EPHB1, EPS15L1, ERBB4, ERC1, ERCC6L, EREG, ERO1B, ESM1, ESR1, ESRRB, ESRRG, ESYT2, ETNK1, ETNK2, ETS1, ETV3, EXOC3L4, EXOC6B, EXT2, F2R, F2RL3, F7, FABP5, FABP7, FADD, FAF1, FAHD2A, FAM110C, FAM13A, FAM149B1, FAM171B, FAM174B, FAM184B, FAM199X, FAM219A, FAM222B, FAM234A, FAM237A, FAM237B, FAM43B, FAM53B, FAM78B, FAM91A1, FAR2, FAT1, FAT2, FAT4, FAXC, FAXDC2, FBN1, FBXL15, FBXL17, FBXL18, FBXL7, FBXO31, FBXO33, FBXO48, FCER1G, FCHSD2, FEM1A, FEM1C, FEZF2, FGB, FGD6, FGF13, FHIP2A, FHL2, FHOD3, FIGNL2, FLNA, FLNB, FLRT2, FLRT3, FLT1, FLT4, FLVCR1, FMNL2, FNDC1, FNDC3B, FNDC4, FNIP1, FNIP2, FOS, FOSL2, FOXI1, FOXK1, FOXN2, FOXP1, FOXP4, FRMD4A, FRMD7, FRS2, FRYL, FSCN1, FTH1, FUNDC2, FXYD6, FYCO1, FZD1, FZR1, GAB2, GADL1, GAL3ST2, GALC, GALNT10, GALNT13, GALNT16, GALNT17, GAN, GAS2L3, GAS7, GATA2, GATA6, GCNT4, GDF7, GDF9, GDPD1, GFOD1, GGA1, GGH, GGT5, GHR, GJA8, GLCE, GLG1, GLI3, GLIS3, GLS2, GLYR1, GM2A, GMFB, GNA12, GNA13, GNB4, GNG4, GNGT2, GOLGA1, GOLM1, GPAM, GPAT2, GPATCH2L, GPD1L, GPR137C, GPR142, GPR20, GPR34, GPR50, GPR68, GPR75, GPR88, GPRC6A, GPRIN3, GPX4, GPX7, GRAMD1B, GRAMD4, GRB10, GRB2, GREB1L, GREM2, GRIK1, GRIP1, GRIP2, GRPEL2, GSC2, GSG1, GSTA3, GSTO2, GTF3C4, GUCD1, GYPC, H4C15, H6PD, HAUS1, HCFC2, HDAC10, HDAC4, HDHD5, HEATR5B, HECA, HECTD4, HECW2, HELZ, HELZ2, HEPACAM2, HEPH, HERC1, HGD, HIC2, HID1, HINT2, HIPK1, HIVEP1, HIVEP2, HIVEP3, HMBOX1, HMCN1, HNF1A, HNF1B, HNF4G, HOOK3, HOXA2, HOXA6, HPGDS, HPSE2, HSBP1, HSPA2, HSPB2, HTD2, HTR1A, HTRA2, HTT, HUNK, IDE, IFFO2, IFNGR1, IFT43, IGF1R, IGF2BP3, IGSF11, IGSF3, IKZF2, IL15, IL17RA, IL1R1, IL2RA, IL6ST, INAFM2, INO80C, INO80D, INPP4A, INPP4B, INSR, INTS1, IPMK, IPO8, IQGAP3, IQSEC1, IRAK1BP1, IRX6, ISLR2, ITCH, ITGA6, ITGA8, ITGA9, ITGB6, ITGB8, ITPK1, ITPKA, ITPR2, ITPRIP, ITPRIPL2, ITSN2, JADE2, JADE3, JAK1, JAKMIP3, JMY, JPH1, KALRN, KAT6A, KAT6B, KBTBD11, KBTBD3, KCNB2, KCNIP4, KCNJ8, KCNK5, KCTD12, KCTD21, KCTD4, KDM1A, KDM1B, KDM3B, KDM5A, KDM7A, KIAA0930, KIAA1143, KIAA1217, KIAA1328, KIAA1549, KIAA2013, KIF13A, KIF13B, KIF1B, KIF20A, KIF21B, KIF23, KIF25, KIF26B, KIF3A, KIF3C, KLB, KLF12, KLHDC10, KLHL11, KLHL21, KLHL28, KMT2C, KMT2D, KPNA1, KRT17, KRT5, LAMA5, LAMC1, LAPTM4B, LARP1, LARP4B, LATS2, LCOR, LDLRAD3, LEMD2, LETM1, LETMD1, LFNG, LGI1, LGR6, LHFPL2, LIFR, LIN28B, LIN54, LMBRD2, LMNA, LNX2, LONRF2, LOX, LPGAT1, LPIN1, LPIN2, LPP, LRCH2, LRCH3, LRFN5, LRIG1, LRIG2, LRP1, LRP6, LRRC4C, LRRC58, LRRC61, LRRC75A, LRRC8A, LRRK1, LSAMP, LSM11, LSM3, LSM6, LTBP1, LUZP1, LYSMD4, LZTS3, MACC1, MACF1, MADD, MAGI1, MAGI2, MAN1A1, MAN2A1, MAP1A, MAP2K6, MAP2K7, MAP3K1, MAP3K13, MAP3K3, MAP3K9, MAP4, MAP4K4, MAP7D2, MAPK14, MAPK8IP3, MAPK9, MARF1, MAST2, MATN2, MBD5, MBOAT2, MC5R, MCAM, MCC, MCTP2, MDK, MDM4, MECOM, MED12, MED12L, MED13, MED13L, MED14, MEF2A, MEF2C, MEGF11, MEGF9, MEIG1, MEPE, METTL21C, MEX3D, MFAP3L, MFN2, MGA, MGAT5, MGAT5B, MGP, MIA3, MICAL2, MICAL3, MICU2, MID1, MID2, MIDEAS, MIEF1, MIGA2, MINDY4, MINPP1, MITF, MLLT1, MLLT6, MLXIP, MOB1B, MOB3B, MOCOS, MOCS1, MOSMO, MPRIP, MPZL1, MROH1, MRPL20, MRPL27, MRPL35, MRPL57, MRPL58, MRPS12, MRPS21, MRPS28, MRPS6, MRTFA, MSI2, MT-CO1, MT-ND3, MT-ND6, MTCL2, MTF1, MTHFD1L, MTMR4, MUC6, MUSTN1, MYCBP2, MYL9, MYO1B, MYO5A, MYO6, MYO7A, MYO7B, MYO9A, MYOCD, MYRF, MYSM1, MZT1, NACC2, NALF2, NAV1, NAV3, NBEA, NBEAL1, NCEH1, NCOA2, NCOA3, NCOA6, NCOR2, NDFIP2, NDNF, NDUFA1, NDUFAF8, NDUFB1, NDUFB2, NDUFB7, NECTIN1, NEDD8, NEFL, NEO1, NEU4, NEURL1B, NEXMIF, NF1, NFAT5, NFATC2, NFATC3, NFIA, NFX1, NGFR, NHLRC2, NHLRC4, NHS, NID1, NIN, NIPAL2, NKD1, NLRC5, NLRX1, NME1, NME7, NOP53, NOS1, NOTCH2, NOTUM, NPBWR1, NPM3, NPNT, NPR3, NQO1, NR0B1, NR1I3, NR2F1, NR3C1, NR6A1, NRARP, NRIP1, NRK, NRP1, NRP2, NSD3, NSG1, NT5DC3, NT5M, NTNG1, NTS, NTSR1, NUAK1, NUFIP2, NUP214, ODF1, OPN1LW, OPRM1, OSBPL11, OSBPL3, OSBPL6, OSBPL8, OSR1, OST4, OSTN, OTOP3, OXSR1, P2RY13, PAK3, PAK5, PAN3, PANK3, PAPLN, PAPPA, PAPPA2, PAQR3, PAQR8, PARD6A, PARS2, PARVA, PATJ, PBX1, PCARE, PCBD2, PCDH1, PCDH18, PCDH19, PCDHGC5, PCGF2, PCGF5, PCNX2, PCSK1, PCSK5, PDCD11, PDE1C, PDE3A, PDE7A, PDE7B, PDF, PDGFRA, PDGFRB, PDIK1L, PDLIM4, PDPR, PDSS2, PDXK, PDZD2, PEAK1, PENK, PET117, PFDN4, PFKFB3, PGAP6, PGM2L1, PHC3, PHETA2, PHF19, PHF20, PHLDB2, PHLPP2, PIAS1, PIERCE1, PIGBOS1, PIGK, PIGO, PIGV, PIK3C2A, PIK3CG, PIK3R1, PIKFYVE, PIN4, PIP4K2B, PKD1, PKD2L2, PKIB, PKN2, PKNOX1, PKNOX2, PKP1, PLA2G10, PLA2G12A, PLA2G15, PLA2G5, PLAC8L1, PLAGL2, PLBD1, PLCB2, PLCD1, PLCE1, PLCG2, PLCH2, PLCXD2, PLD1, PLEKHA8, PLEKHG1, PLEKHH1, PLEKHM3, PLEKHN1, PLPP4, PLXDC1, PLXNA1, PLXNA2, PLXNB2, PLXNB3, PLXNC1, PLXND1, PMVK, PNPLA2, PNPLA4, PODXL, POLR2J, POMT2, POU2F1, PPARGC1A, PPDPF, PPIL1, PPIL6, PPM1E, PPM1F, PPM1H, PPM1K, PPP1R12B, PPP1R16B, PPP1R26, PPP1R3B, PPP1R9A, PPP2R5D, PRC1, PRDM1, PRDM10, PRDM11, PRDM2, PREX1, PREX2, PRICKLE2, PRIMA1, PRKCE, PRLH, PROM2, PROSER1, PROX1, PRPF8, PRR14L, PRR16, PRRC2B, PRRC2C, PRSS35, PRUNE2, PSEN1, PSKH1, PSME4, PSPH, PTAR1, PTCH2, PTGER3, PTGES, PTGFRN, PTPN1, PTPN13, PTPN14, PTPN21, PTPRB, PTPRJ, PTPRS, PTPRT, PTPRU, PTS, PTX3, PUM1, PUSL1, PXDN, QKI, QSOX2, QTGAL, R3HDML, RAB11FIP1, RAB11FIP2, RAB11FIP4, RAB22A, RAB26, RAB31, RAD54L2, RALGAPB, RAMP3, RAPGEF5, RAPH1, RARRES2, RASAL2, RASGEF1C, RASGRF2, RASL12, RASSF8, RBM11, RBM15, RBM33, RBM47, RBMS1, RBP4, RBX1, RC3H1, RC3H2, RCOR1, REC114, RERE, REV3L, RFX7, RGMB, RGS9, RHOG, RHOH, RHOV, RIDA, RIF1, RILPL1, RIMS4, RIN3, RMDN3, RNF144A, RNF149, RNF150, RNF169, RNF170, RNF213, RNF217, RNPEPL1, RO60, ROBO1, ROBO2, ROPN1L, ROR2, RORC, RPA3, RPAP1, RPE65, RPL10A, RPL13, RPL14, RPL19, RPL21, RPL22, RPL22L1, RPL23, RPL23A, RPL26L1, RPL27A, RPL29, RPL30, RPL31, RPL34, RPL35, RPL35A, RPL36, RPL36AL, RPL37, RPL37A, RPL38, RPL39L, RPLP1, RPLP2, RPS10, RPS15, RPS15A, RPS16, RPS17, RPS19, RPS21, RPS23, RPS24, RPS26, RPS27A, RPS28, RPS29, RPS6KA3, RPS6KA6, RPS7, RPS8, RREB1, RSPH1, RSPO4, RUBCN, RUNX1, S100A1, S100A10, S100A6, SACK1B, SACK1F, SAMD12, SAMD4A, SAMD8, SAP30L, SASH1, SATB2, SBF1, SBF2, SBNO2, SBSPON, SCAI, SCN3B, SCN8A, SCUBE2, SCUBE3, SDC2, SDC3, SEC14L1, SEC14L5, SEC16A, SEC23IP, SEC31A, SEC61G, SECISBP2L, SEL1L, SEMA3C, SEMA5A, SEMA5B, SEMA6D, SEPTIN2, SERGEF, SERINC5, SERTAD4, SERTM1, SESN3, SETD2, SETD7, SFMBT1, SFMBT2, SFR1, SFT2D2, SFXN5, SGCD, SGPP1, SGSM1, SH2B3, SH2D3C, SH3BGRL2, SH3PXD2A, SH3PXD2B, SH3RF1, SH3RF3, SHANK2, SHF, SHLD3, SHROOM2, SIK3, SIN3B, SIPA1L1, SIPA1L2, SIRPA, SIX4, SKI, SLC13A2, SLC16A14, SLC22A15, SLC22A23, SLC22A3, SLC22A5, SLC23A2, SLC25A21, SLC25A38, SLC25A47, SLC26A2, SLC2A13, SLC35B4, SLC35F1, SLC35G1, SLC36A4, SLC38A1, SLC38A10, SLC39A10, SLC39A6, SLC41A1, SLC44A1, SLC44A5, SLC45A4, SLC4A1, SLC4A4, SLC4A5, SLC5A10, SLC5A11, SLC5A5, SLC5A8, SLC60A2, SLC6A6, SLC7A1, SLC7A11, SLC8A1, SLF2, SLIRP, SLIT3, SLK, SMAD3, SMAD9, SMARCC1, SMC2, SMCR8, SMG1, SMG7, SMIM14, SMKR1, SMPD3, SMPX, SMTNL2, SMURF1, SMURF2, SNAPIN, SNRNP200, SNRPD1, SNRPF, SNTN, SNX13, SNX18, SNX8, SOAT1, SOWAHC, SOX11, SOX17, SOX18, SOX6, SP5, SPAG17, SPAG9, SPATA6, SPECC1L, SPEN, SPHKAP, SPNS2, SPOCK1, SPON1, SPON2, SPOPL, SPPL2C, SPRED2, SPRY1, SPRY3, SRA1, SRC, SRCIN1, SRD5A1, SRPK1, SSBP1, SSTR1, SSTR2, ST6GAL2, ST6GALNAC3, ST6GALNAC5, ST8SIA1, ST8SIA4, STAC, STAM, STAT4, STC1, STK35, STK38L, STMP1, STON2, STOX2, STX1A, STXBP4, SUGP2, SUPT6H, SUPT7L, SUSD1, SUSD6, SVEP1, SVIL, SYN3, SYNE2, SYNE3, SYNGR1, SYNJ1, SYNPO2, SYNRG, SYP, SYT16, SYTL5, SZT2, TADA2B, TAF2, TAGLN, TANC2, TAOK1, TARP, TBC1D13, TBC1D14, TBC1D30, TBC1D5, TBC1D9B, TCF20, TCF21, TCF3, TCF7, TEAD1, TECPR1, TEF, TELO2, TENT5C, TERT, TESK2, TET2, TEX12, TFAP2A, TFAP2C, TFF2, TFRC, TGFBR2, TGFBR3, TGFBRAP1, THBS2, THBS4, THEM4, THSD1, THSD4, TIAM1, TIE1, TIFA, TIMM10, TIMM13, TIMP3, TJP1, TLN2, TM4SF19, TM9SF4, TMA16, TMED8, TMEM114, TMEM123, TMEM125, TMEM141, TMEM164, TMEM168, TMEM169, TMEM231, TMEM233, TMEM35A, TMEM35B, TMEM86A, TMEM94, TMOD1, TMPPE, TMTC1, TMTC4, TNFAIP3, TNFRSF11A, TNFSF11, TNFSF8, TNIK, TNKS, TNKS2, TNNC2, TNR, TNRC6A, TNRC6B, TNRC6C, TNS1, TNS3, TNS4, TOMM6, TOMM7, TOMM70, TOP2A, TP53I11, TP53I3, TP53INP2, TP63, TPBG, TPCN1, TPPP3, TRADD, TRAF3, TRAF6, TRAK1, TRAK2, TRAM2, TRAPPC9, TREM2, TRIB1, TRIL, TRIM2, TRIM25, TRIM33, TRIM63, TRIM71, TRIO, TRIQK, TRMT9B, TRPC3, TRPC4, TRPS1, TRPV4, TRRAP, TSPAN10, TSPAN18, TSPAN4, TSPAN5, TSPAN9, TSTD2, TTBK1, TTBK2, TTC28, TTC34, TTC7A, TTYH3, TULP4, TUT4, TVP23A, TXNDC16, UAP1L1, UBA52, UBAP1, UBASH3B, UBE3B, UBN1, UBN2, UBR1, UBR5, UBXN7, UCHL1, UGGT1, ULK1, ULK2, UNC119, UNC13B, UNC5A, UNC5B, UNC80, UNK, UPF1, UPP1, UQCC5, UQCR10, URB1, USF3, USP12, USP24, USP31, USP35, USP37, USP40, USP44, USP53, USP54, UTRN, UTS2B, VANGL1, VANGL2, VASH1, VASH2, VAT1, VAV2, VCL, VCPIP1, VEZF1, VIPR1, VPS13D, VPS37B, VSIG1, WARS2, WAS, WASF2, WASF3, WDFY3, WDR11, WDR7, WDTC1, WIPF1, WNK1, WNT7A, WT1, WTIP, WWC3, WWTR1, XCL1, XDH, XPO4, XRN1, XYLT1, YAP1, YBEY, YDJC, ZAR1L, ZBTB11, ZBTB21, ZBTB33, ZBTB37, ZBTB40, ZBTB44, ZBTB5, ZBTB7C, ZC2HC1A, ZC3H12A, ZC3H12C, ZC3H7B, ZCCHC14, ZDHHC14, ZDHHC15, ZDHHC8, ZEB2, ZFHX3, ZFHX4, ZFYVE26, ZHX1, ZHX3, ZMAT3, ZMIZ1, ZMYND8, ZNF106, ZNF366, ZNF367, ZNF395, ZNF407, ZNF462, ZNF469, ZNF507, ZNF512, ZNF516, ZNF536, ZNF592, ZNF593, ZNF618, ZNF628, ZNF827, ZNF831, ZNRF3, ZP3, ZP4, ZRANB3, ZSWIM5, ZSWIM8, ZZEF1
